Paper: PMC4682249
Gene lists read by software from the paper's tables and supplementary files (Rummagene). Names were converted to human gene symbols, whatever the organism studied; row order is not kept.

Column: 12889_2015_2591_MOESM1_ESM.docx-4-D1
Genes (7): ACKR2, CENPX, DIO2, DIO3, MAB21L3, UBA7, USE1
